Paper: PMC8938904 (part 4 of 4)
Source: Rummagene, which extracts columns of genes from supplementary tables. Genes are given as human symbols even where the study used another organism, and not in the table's order.

Column: NIHMS1772547-supplement-Table_S13.xlsx-endothelial-gene
Genes (357): ACE2, ACTB, ACTG1, ACTR3, ADRA2C, AFDN, AGAP3, AGTRAP, ALDOA, ANGPTL4, ANKRD37, ANXA2, ANXA5, ANXA6, AP1S2, AP5Z1, ARL6IP6, ARMH3, ATOSA, ATP6V1B2, ATP6V1C1, BAIAP2, BEND7, BET1, BHLHE40, BICD2, BIN1, BIRC3, BMERB1, BMF, BNIP3, BOD1L1, BRD1, C1orf54, CALCOCO1, CCDC3, CCDC85B, CCL2, CD320, CD81, CDC42SE1, CDK2AP2, CDKN1C, CDKN2C, CENPB, CETN3, CFDP1, CHD3, CHST1, CHSY1, CKS2, CLEC14A, CLK1, CLK4, CLU, CNN3, COA8, COL13A1, COL14A1, COLGALT1, COPZ2, COTL1, COXFA4L3, CPM, CREB3, CREB3L2, CREM, CRIP1, CRYAB, CSF1, CSF3, CSNK2A2, CTDSPL, CTNNB1, CTSS, CXCL1, CXCL2, CXCL3, DDIT3, DEFB1, DENND6A, DEPP1, DGKD, DOCK1, DPH7, DPYSL3, DYNC1I2, EBAG9, EDNRA, EFHD1, EGR1, EID2B, EIF4A2, EIF4A3, EIF4EBP1, ELAC1, ENAH, ENO1, ENTR1, ERO1A, ERRFI1, EVA1B, FABP5, FAM107B, FAM229B, FAM89A, FAP, FBXO45, FCF1, FCN3, FLI1, FOS, FOSB, FOSL1, FOXK2, FSTL3, FURIN, G0S2, GABARAP, GEM, GET1, GLUL, GMPPB, GNAS, GOLGB1, GP2, GPR146, GRK5, GSTA1, H2AC25, HDAC2, HDHD5, HMGA1, HMOX1, HNRNPA1L3, HSPA2, HSPA8, HSPB6, HTT, IFITM1, IFRD1, IFT54, IGFBP5, IL33R, IL6, ILK, IMPA1, INS, ITGA2, ITPKB, ITPKC, JCAD, JMY, JPT1, KCNE4, KCTD12, KIAA2013, KIFBP, KITLG, KLF3, KLF9, KMT2B, LAPTM5, LCN2, LGALS1, LMO2, LTBP4, LYPLA2, LYSET, MAML2, MAP2K1, MAP3K2, MAP3K3, MARCHF9, MCM7, MCRIP2, METTL1, MGAT4A, MGAT4B, MIX23, MLF1, MPHOSPH6, MRPL1, MRPL53, MRPS6, MT-ATP6, MT-ATP8, MT-ND1, MT1A, MT1G, MXD4, MXRA7, MYADM, MYC, MYCN, NCOA1, NDUFA7, NEU4, NKX2-3, NME2, NOL12, NR2F2, NR4A1, NR4A2, NSMF, NUAK1, NXN, OLFM2, OLFM4, OLFML2A, P4HA1, P4HA2, PAK4, PANK2, PAPSS1, PCMTD2, PDE1A, PDIA4, PDLIM7, PER3, PEX39, PGD, PGK1, PGP, PGS1, PHC2, PHF3, PHLDA1, PIK3R1, PITPNM2, PKM, PLEKHA3, PLEKHO1, PLK3, PLP2, PMP22, POLR3D, PPID, PPP1R15A, PPY, PRCP, PRRX2, PSAP, PSMA2, PSMA6, PTTG1, RAB10, RAD51C, RAPGEF1, RARS1, RASGRP3, RB1CC1, RBM27, RBM33, RCAN1, REG1A, REG1B, RESF1, REST, REXO1, RGS2, RILPL1, RIN3, RMC1, ROBO4, RPL17, RPL36A, RPP21, RPS10, RRP36, RRP9, S100A11, SAP30L, SDC4, SDCBP, SEMA3G, SERPINA1, SETD2, SH3BP5, SH3GLB2, SIPA1L2, SLC16A3, SLC1A5, SLC25A28, SLC35B2, SLC49A4, SLC6A6, SLK, SMS, SNAPC1, SPART, SPINK1, SPINT2, SPIRE1, SQOR, STIP1, STK11, STRADA, TADA2B, TAMALIN, TBC1D14, TBL2, TBX2, TCEAL7, TCFL5, TCP11L2, TDP2, TFDP2, TFPI2, TGFBR2, TGFBRAP1, TMEM129, TMOD1, TMSB4X, TNFAIP1, TNFAIP2, TNFAIP8, TNFRSF12A, TOR3A, TP53INP1, TPI1, TPMT, TPPP3, TRA2A, TRIM23, TRIM47, TSLP, TSTD1, TUBA1A, TVP23B, TWF2, TXNIP, UAP1, UBALD2, UBE2M, UGDH, USO1, USP31, UVRAG, VASP, VEGFA, VSTM4, WWC3, XPA, YPEL3, ZBED4, ZBTB24, ZC3H12A, ZDHHC5, ZEB2, ZFP36, ZNF140, ZNF160, ZNF331, ZNF358, ZNF704, ZNG1E

Column: NIHMS1772547-supplement-Table_S13.xlsx-hybrid-gene
Genes (237): ABCF1, ABHD10, ACIN1, ACTN1, ADCYAP1, AHSA1, ANKH, ANXA4, AP1AR, ATF7IP2, ATP13A3, ATP2A3, BACE2, BGN, BMI1, BTBD3, C14orf119, C15orf61, C1S, CAMK2G, CAMK2N1, CAPN1, CARHSP1, CASP4, CASP7, CBR4, CCDC82, CCL2, CCN1, CCND3, CD151, CD40, CEP126, CFAP410, CFTR, CHN1, CHORDC1, CKB, CNDP2, CNN3, COL18A1, COL1A1, COL4A2, COL6A2, CORO1B, COXFA4L2, CRELD2, CRH, CTSH, CTSS, CXCL2, CXCL6, CXCL8, CYB5D2, DDAH2, DDIT4, DEFB1, DKC1, DLK1, DNAJB9, EEF1A2, EIF2S3, EIF4A3, ELF3, ENG, EPB41L3, ERO1B, ESRRA, EZR, FABP5, FAM171B, FAM229B, FAM3B, FBXO22, FKBP11, FSTL1, GALNT8, GATM, GCSH, GDF15, GJD2, GLUL, GNAO1, GSTA1, GTPBP4, GYPC, H2AC25, HADH, HDHD3, HES1, HLA-E, HMGCL, HNRNPA1L3, HNRNPA2B1, HOPX, HSPA1A, HSPA1B, HSPB1, ID2, IFI27, IFITM2, IGFBP5, IGFBP7, IL32, IMMT, INSR, IRF1, ISG15, IVNS1ABP, KIF5C, KLF9, KNOP1, KRT18, KRT19, KRT7, KRT8, KRTCAP3, LDHA, LDLRAP1, LIMA1, LNPK, LY6E, MAP1A, MAPRE3, MFAP1, MGAT4A, MPDU1, MPST, MRRF, MRTO4, MSN, MVP, MYH9, MYL9, MYO1C, NAMPT, NBL1, NCALD, NCOA7, NFKBIZ, NKX2-2, NOL4, NPTX2, NRP1, NUPR1, OLFM4, P4HA2, PACSIN2, PARVB, PCSK1, PDLIM3, PFKFB2, PHTF2, PKIB, PLAUR, PLK2, PLPP3, PLSCR1, PLVAP, PNMA2, POLE4, PPIC, PPP1R1A, PRRG4, PRUNE2, PSMB8, PSMB9, PSMC4, PYY, RBP4, RCAN2, REEP2, RHOB, RHOC, RND3, RNF213, RNF5, RRP7A, RSRP1, RTN1, SCAMP1, SCAMP5, SCN1B, SEC24D, SEPTIN9, SERINC2, SERP2, SERPING1, SH3GL2, SHISAL2B, SLC6A6, SLC75A1, SMCO4, SNAPIN, SOD2, SORL1, SPARC, SPARCL1, SPON2, SPP1, SRSF3, SRSF7, STC1, STIP1, STK17A, STOM, STX1A, SYT13, TAX1BP3, TCF4, TCIM, TFF3, TFPI, TGIF1, TIMP3, TLE4, TLK1, TMED6, TMSB10, TPGS2, TPM1, TRIM56, TSPAN8, TSPYL2, TTC39C, TUBB2B, TYMP, UBE2M, UCHL1, UNK, UTP11, VPS26B, WDR74, WNT4, ZDHHC12, ZFP36, ZNF511

Column: NIHMS1772547-supplement-Table_S13.xlsx-immune_stellates-gene
Genes (187): A2M, ABL2, ACTG1, ADAM28, ADM, ALDOA, AMY2A, ANXA2, ANXA5, APPL1, ARHGAP21, ARL6IP1, ATP6V1B2, ATP6V1C1, ATP6V1D, BCL2A1, BMPR2, BNIP3, C11orf96, CA2, CARHSP1, CCL20, CCL5, CCL7, CCND1, CCR1, CCT4, CD48, CD52, CD53, CENPB, CFAP97, CIRSR, CLEC11A, CNOT6L, CORO1A, CORO1C, CPE, CRADD, CRBN, CRTC2, CRYBA2, CSTB, DAZAP1, DDI2, DEPP1, DMXL1, DNAJA1, DNAJB1, DST, DUSP2, DYNC1I2, EEPD1, EIF2AK4, ENO1, EPS8, FAM20C, FCGR2A, FOLR2, FOXP1, FPR3, G0S2, GABARAP, GAPDH, GEM, GK, GNAS, GOLGB1, HMGA1, HMOX1, HNMT, HSPA8, ID4, IGFBP7, IL10, IL32, INHBA, INS, IQGAP1, ITM2C, KCNMA1, KLF3, KLF9, KRT18, LDHA, LPAR6, LPGAT1, LPXN, LRP10, LST1, LTA4H, LTC4S, LY96, LYST, MARCO, MCL1, MFGE8, MFSD1, MGAT4B, MGST1, MIF, MITF, MMADHC, MRPL2, MT-ND1, MT1E, MT1F, MT1G, MT1M, MT1X, MVP, MYO5A, NAMPT, NDUFS1, NOP10, NSD3, NUCKS1, OLFM4, OSM, PALLD, PDK4, PEBP1, PET100, PFDN4, PGK1, PHACTR2, PHLDA1, PIK3IP1, PILRA, PITHD1, PLAC9, PLAUR, PNN, POLR2L, PPP4C, PPY, PSMA2, PSMB2, PSMD3, PSMD9, PTGDS, RAB10, RAB42, RABGEF1, RAPGEF2, REG3A, REG3G, RETN, RGS5, RHOBTB3, RNF216, ROMO1, RPL17, S100A10, S100A11, S100A8, S100A9, SELENOP, SERPINA1, SERPINB2, SLC7A7, SPINK1, SPP1, SRP68, STK16, STX16, TAGLN, TBX2, TCAF1, TFPI2, THBS2, TIMP1, TMEM100, TMSB10, TOR3A, TPI1, TPSAB1, TPSB2, TREM2, TRMU, TUBB2B, UPF2, VGLL4, VPS35, YWHAZ, ZNF292, ZNF511

Column: NIHMS1772547-supplement-Table_S13.xlsx-pp-gene
Genes (228): ABHD17A, ACAA1, ADD1, AKAP8, ANXA4, ANXA6, AQP3, ATP5ME, B2M, BHLHE41, BLVRB, BOD1L1, BRAF, BTBD7, CARHSP1, CBX1, CD24, CD81, CDC37, CENPB, CFAP65, CHD2, CHPF2, CLDN4, CLDN7, COG3, COXFA4L3, CPA2, CPLANE1, CPSF7, CPT2, CRY2, CSNK1E, CSNK2A2, CTSB, CYFIP2, DBNL, DCP1A, DDIT4, DIS3, DLK1, DPM3, DPYSL3, DYNC1I2, ELF3, ETV1, EVA1A, EXOSC6, FABP5, FAM168B, FNBP4, FOXO1, FRG1, FXYD3, FXYD5, GADD45B, GADD45G, GIT1, GNA11, GNA13, GNG5, GOLGB1, GPC6, GSK3A, GSTK1, GSTO1, GTF3C4, HABP4, HADH, HADHB, HES6, HIPK1, HLA-C, HLF, HNRNPA1, HSPA4, HYOU1, IAPP, ID1, ID2, IER3, IFI6, ILRUN, ISL1, KAT6B, KAT8, KCMF1, KIAA0232, KIF3B, KLF9, KLHL36, KMT2A, KMT2C, KRT8, LDHA, LMAN2, LRRC10B, LSM12, LY6E, MAF, MAPKAPK2, MCTS1, MDK, MED31, MEF2D, MEIS2, MGST2, MPHOSPH6, MRPS14, MT-ATP6, MT-ND1, MT1G, MYH10, MYL12A, NCALD, NDUFA13, NDUFA3, NDUFB1, NDUFB3, NET1, NEUROD1, NKX6-1, NPC2, NR1D2, NR4A2, NUDT22, OSBP, PCP4, PER1, PER3, PET100, PFDN6, PI4KB, PLEKHA3, PLEKHM2, PLK2, PLSCR1, POM121, POM121C, PPIA, PPP4R3A, PRKAA1, PRKAR2A, PSENEN, PSMB8, PSMC6, PSMD7, PSME1, PSME2, PSPC1, PTBP2, PTP4A3, PUM1, RAB13, RBBP6, RBM33, RBMX, REG1B, REG3A, RER1, RGS2, RGS4, RNF213, RNF6, ROMO1, RPA3, RPS29, RSPH1, S100A11, S100A6, SAT1, SECISBP2L, SESN2, SH3GLB2, SIAH1, SLC22A17, SLC40A1, SLC41A3, SLC6A6, SMCO4, SMIM22, SNRPD2, SOD2, SOX4, SPAG16, SPEN, SPINK1, SQSTM1, SRSF7, SUPT5H, SUZ12, SYNE1, TASOR2, TAX1BP3, TBC1D15, TFF3, TGFBRAP1, THSD7A, TLK2, TM2D1, TM4SF1, TMEM256, TMSB10, TRIM33, TSPAN31, TSPO, TZMP1, UBE2A, UBE2J1, UBN1, UCN3, UGDH, UNC45A, UQCC5, USP12, USP7, VMP1, YLPM1, YRDC, YTHDC2, ZBTB10, ZC3H6, ZCCHC10, ZFP36, ZNF431, ZNF639, ZNF652, ZNF787

Column: NIHMS1772547-supplement-Table_S13.xlsx-stellates-gene
Genes (257): ABHD17A, ABL2, ACE2, ACTB, ACTG1, ADAMTS7, ADH1B, ADRA2C, AK4, ALDOA, ANGPT2, ANXA6, ARHGAP21, ARL6IP5, ARMH3, ASNS, ATF3, ATOSA, AXL, B4GALT1, BACE1, BCAT1, BCKDK, BNIP3, C1orf56, CALCOCO1, CASK, CCDC74A, CCL2, CCN1, CCN2, CD24, CD40, CD74, CDC42EP2, CDC42SE1, CDK2AP1, CDKN2C, CENATAC, CENPP, CETN3, CITED2, CLK1, CNN3, COMP, COTL1, CREBRF, CRIP1, CRTC2, CSNK2A2, CSRNP1, CSRP1, CXCL12, CXCL6, DDIT4, DDX41, DLG5, DNAJB1, DPEP1, DUSP1, DUSP6, EDIL3, EFEMP1, EGR1, ENO1, ERO1A, ERRFI1, F2RL3, FABP4, FARSA, FAT1, FBXO32, FBXO33, FCN3, FGF7, FIBIN, FKBP1A, FLOT1, FOS, FOSB, FOXJ3, FRMD4A, FXYD5, G0S2, GADD45B, GAPDH, GAS1, GEM, GGPS1, GIT1, GLIPR1, GMFG, GMPPA, GNAS, GOLGA4, GOLGB1, HAS2, HBEGF, HECA, HLA-DPA1, HNMT, HNRNPA1L3, HOXB2, HSPA4, ICAM1, IFITM1, IFITM3, IFRD1, IL32, IL33, IL6, INS, INSIG2, JCAD, JUN, KCMF1, KIAA1217, KLF3, KRT18, KRT8, LCN2, LDHA, LIMK2, LIPG, LITAF, LOX, LOXL1, LRIG1, LRP3, LRRC75A, LTBP3, MAP3K2, MARCHF9, MFHAS1, MIA3, MMP11, MT-ATP6, MT-CYB, MT-ND1, MT-ND5, MT1M, MTHFD2, MVD, MXD4, MYADM, MYC, MYO1D, NAMPT, NCOA1, NFIX, NFKBIZ, NGF, NME2, NRP1, NUAK1, OSGIN2, P4HA1, P4HA2, PAXIP1, PDIA4, PGF, PGK1, PHF3, PHLDA2, PIEZO2, PIM1, PPY, PSMD9, PSME4, PTGDS, PTGES, PTPRK, RAB10, RAB12, RAB23, RALB, RAMP2, RAPGEF1, RASSF8, RB1CC1, RBM43, RCAN1, REG1A, REG1B, REG3A, RESF1, RHOB, RILPL1, RNF180, RNF41, RNPC3, ROCK2, RPL17, RPP21, RRP36, S100A10, SASH1, SEC11C, SERPINA1, SERPINE1, SERTAD1, SESTD1, SETD2, SFRP2, SFRP4, SFT2D1, SGIP1, SH3BP5, SLC1A5, SLC25A28, SLC2A3, SLC39A14, SLC6A6, SLC7A5, SLK, SMAD1, SMAD7, SMS, SNAI2, SNX30, SPINK1, SPINT2, SPIRE1, STING1, STK11, TACSTD2, TADA2B, TARS1, TFPI2, TGFBRAP1, TMEM119, TMEM176A, TMEM176B, TMEM45A, TMEM59L, TMOD1, TMSB10, TNC, TNFAIP8, TOPBP1, TP53INP1, TRA2A, TRA2B, TRIB3, TRIM23, TVP23B, UGP2, ULK1, VASP, VEGFA, WIPI2, YPEL2, ZCCHC14, ZFP36, ZNF292, ZNF493, ZSCAN2

Column: NIHMS1772547-supplement-Table_S11.xlsx-acinar-gene
Caption: different donor groups together (Tables S8–S10) or (2) performing pseudo-bulk analysis for each donor (**Tables S11**)  Table S11: Differential gene list between AAB+ cells (positive fold change (FC)) and Control cells (negative FC) using pseudobulk strategy. Column gene represents NCBI official gene symbol, logFC is log-fold-change, pval is abbreviated p-value (i.e., p-value uncorrected), and FDR is benjamini-hochberg false discovery rate (i.e., p-value corrected)
Genes (111): ABCC8, ABTB3, AMY2B, ANKRD62, BACE1, BAMBI, BCKDHA, BEST1, C11orf96, CALY, CAMKK1, CCDC198, CCL20, CD274, CDH15, CDK5R1, CEL, CES3, CHRDL2, CLDN9, CNTD1, CPA1, CPA3, CRABP2, CRYAB, CRYBG1, CXCL3, CYP1A1, DLK1, DNASE1, DNM1, DOK7, ENC1, ERP27, FKBP6, FOXQ1, FPGT, FRAS1, GAL, GDF6, GLCCI1, H2AC25, H2BC12, HHIP, HLA-F, HLF, HOXA10, HPX, HRK, HSPA1A, HSPA1B, HSPA6, ID1, IFI27, IGFLR1, INSIG1, JCAD, KIF12, KRT17, LBH, LMO3, LMO7, LY96, LYZ, MAPT, MCAM, MPP2, MRPS24, MSX2, MT-ATP8, MT1A, MT1F, MT1M, MYO1F, NAPRT, NNMT, NPPC, NRP2, NTNG2, OLFML2A, ORM1, PAM16, PCDH17, PDZK1, PGA5, PLCG2, PLEKHA8, PLIN4, PLIN5, POLR2J3, PRPH2, PTGER3, PTP4A3, RBM24, RFLNB, RNASEH2A, RNASEK, RND1, RPL3L, S100A6, SLC22A31, SPATA1, SPHK1, TBC1D7, TCN1, TMEM158, TNNI2, ULBP2, USHBP1, VASN, ZG16

Column: NIHMS1772547-supplement-Table_S11.xlsx-alpha-gene
Genes (143): ACTL6A, ADCYAP1, ALDOC, AMH, AMY2B, ARHGEF4, ARL6, ARMC7, BHLHE41, BSCL2, C11orf98, CABCOCO1, CALY, CCND1, CD9, CFAP144, CFAP95, CGA, CHAC1, CHD5, CIMAP1B, CLIC4, CPM, CRABP2, CTNNA2, CXADR, CXCL8, DEFB1, DLG3, DLK1, DUSP1, DUSP8, ETS2, FGF7, FXYD6-FXYD2, G0S2, G6PC2, GAL3ST1, GHRL, GPNMB, GSTA1, GSTM4, GULP1, H2AC25, HADH, HMGN4, HPCAL1, HS6ST2, HTRA1, ID3, IFTAP, IGFBP2, IL32, INO80C, INS, JAKMIP1, LASP1NB, LCN2, LRRC2, LRRTM2, LY6H, LYZ, MAB21L4, MAP3K15, MEIS3, METAP1D, MGST1, MMP7, MPP1, MPST, MS4A8, MSMB, MT-ATP8, MT1A, MT1H, MT1M, NAPRT, NAV2, OLFM1, OLFM4, OXR1, PAPPA2, PCDHB4, PDE6D, PDK4, PDX1, PKIB, PLCG2, PLS3, PPP1R11, PSAT1, PTGFRN, PTPN20, PTPRK, PTTG1, PYY, RARRES2, RBM12B, RBP4, REG3A, RGPD5, RGS16, RHOBTB1, RLN2, RND3, RPP21, SDC4, SDHAF3, SEMA6A, SHC2, SLC11A1, SLC25A43, SNCA, SOCS1, SOX4, SPOUT1, SPP1, ST6GALNAC5, ST8SIA1, SYNDIG1L, TAX1BP3, TC2N, TCIM, TFEB, TIAM2, TIFA, TMEM14A, TMEM154, TMEM191C, TMEM37, TNFAIP3, TNFAIP8, TPM2, TSHZ2, TSPAN12, TTN, TUBB2B, VSNL1, YBX3, ZNF484, ZNF555, ZNF609, ZNF724

Column: NIHMS1772547-supplement-Table_S11.xlsx-beta_major-gene
Genes (77): ACE, ACRBP, AK5, AMY2A, AMY2B, ANO6, ASCL1, ATP8B1, BIK, C3, CALCA, CAP2, CAV1, CCN1, CD5, CDO1, CEBPB, CGA, CLIC6, CXCL2, ECEL1, ECM1, FAM181B, FGG, GLIPR1, GLT8D2, GSTA1, GSTT2B, GULP1, HOXB4, HSPA1A, IER3, IGFBP2, IGFBP6, INHBA, INS-IGF2, ITIH5, ITM2A, KCNE4, LAD1, LCN12, LCN2, LRRC75A, LY6K, LYZ, MB, MBOAT4, METTL27, MGARP, MYC, MYO1E, NPY, NR4A3, NRL, OLFM4, PANX2, PDE10A, PLCG2, PON3, POU2F2, PRPH2, REG3A, RGS3, RNF144A, S100A10, S100A16, SGIP1, SH3BP4, SHISAL2B, SLC38A1, SPP1, SPRY1, SVIL, TFPI, TGFBR2, YBX3, ZNF749

Column: NIHMS1772547-supplement-Table_S11.xlsx-beta_minor-gene
Genes (151): ABCC9, ALYREF, ANXA4, AP1S2, BAG3, BEND5, BLOC1S5, BOD1L1, CALY, CBLN4, CCZ1B, CD14, CD320, CD81, CELA2A, CELA3A, CELA3B, CFI, CHGA, CLPS, COX16, CPA2, CPB1, CPE, CPT2, CRIP1, CRYAB, CTRB1, CTRB2, CTRC, CUZD1, DEFB1, DEGS1, DNAJA4, DPP7, EEA1, EGR1, EGR4, F10, FCGRT, FKBP7, FZD5, GATM, GHDC, GNAS, GOLGB1, GPC6, GSTA1, GSTT2B, GTF2B, GUSB, H1-0, HSD17B8, HSPA5, HSPB1, IFITM2, IGFBP2, IL32, KCNJ8, KCTD12, KIZ, KLK1, LGALS3BP, LOXL4, LRPAP1, LRRC24, MBD2, MED27, MGST1, MMP7, MT-ATP8, MT-ND3, MYDGF, MYLIP, NAGLU, NFIL3, NME2, NME6, NPNT, NR0B2, NSMCE3, NUCB2, OGDH, PDIA2, PDLIM4, PICK1, PKN1, PLA2G1B, PNLIPRP1, PON3, PPIB, PRDX4, PRSS1, PRSS2, PRSS3, PSMB1, PTP4A3, PTPRK, RBM11, RBM43, REG1A, REG1B, REG3G, RGS2, RHOC, RPL13A, RPL7, RPS20, RRP36, RTBDN, RUFY2, S100A16, SCG5, SERPINI1, SH3GLB2, SHISAL2B, SLC25A29, SLC38A4, SLC9A6, SMAD1, SNTA1, SPINK1, SPP1, SSR4, SYCN, TAC1, TACSTD2, TAX1BP3, TIMP1, TM4SF4, TMED6, TMEM14A, TMEM177, TMEM238, TMEM59L, TMEM61, TMSB4X, TRAPPC13, TSPAN15, TUBB2A, UBP1, UCN3, VEGFB, WASF1, WFDC2, WNT4, YBX3, ZFP36L1, ZFPM1, ZNF579, ZNF701

Column: NIHMS1772547-supplement-Table_S11.xlsx-delta-gene
Genes (34): AMY2A, BOLA2B, C1QL1, CELA2A, CXCL8, DDIT3, EBPL, ETS1, EVA1A, GAST, GHRH, GSTT2B, HLA-B, HSP90AA1, HSPA1A, KCNA5, KCTD12, MT-ATP8, MT1E, NFIL3, NPY, NT5DC2, PLCG2, PTP4A3, S100A16, SEMA3E, SERPINA1, SHISAL2B, SPP1, SYT1, TAX1BP3, TMEM14A, WNK2, WNT4

Column: NIHMS1772547-supplement-Table_S11.xlsx-duct_acinar_related-gene
Genes (81): ABCA1, ABCG1, ACSM3, AGL, AMY2B, APCDD1, APLP1, APOBEC3B, APOH, C1QL1, CCN2, CDKN3, CENPN, CENPU, CHGA, CKS2, CLGN, CNIH2, COL9A3, CRMP1, CSKMT, DUOXA2, DUSP26, ENPP1, ENPP2, FAM171B, GPRIN2, GPX2, H4C3, HLA-DRB5, IFT56, IGFBP4, IL1RN, IRX2, LMTK3, LRRC10B, LYPD1, MAD2L1, MAP1A, MCM6, MEST, MGST1, MMAB, NAPRT, NEBL, NHERF2, NPPB, NUSAP1, PARVB, PCNA, PLCG2, PLEKHA4, PODXL2, POU5F1, PTPRN, PTTG1, RGS4, S100A2, S100A9, SCG3, SCGB3A1, SLC25A51, SLC7A5, SPMIP6, STC1, SVEP1, SYP, SYT7, TCEAL2, TCTN2, TFF1, TM4SF18, TNFRSF11B, TNFSF10, TP53I11, TRAPPC5, TRIM54, UBE2T, WDR76, ZNF462, ZNF555

Column: NIHMS1772547-supplement-Table_S11.xlsx-duct_major-gene
Genes (43): AKAP7, BEX1, CCL20, COXFA4L3, CRYAB, CSKMT, CSRP2, CXCL6, CYP4V2, FKBP1B, GMNN, GRAMD1A, H2AC6, HSPA1A, HSPA1B, ISG20, KRCC1, LAMB3, LIF, MFAP1, MRPS25, MRRF, MT1F, MT2A, MYADM, PLOD2, RAPGEF5, RND1, RUNX1, S100A1, SCGB3A1, SERPINA6, SLC1A5, SLC30A1, SLC41A1, SLC7A5, STC1, TAGLN, TFF2, TNFRSF11B, TRA2A, TSPYL2, ZNFX1

Column: NIHMS1772547-supplement-Table_S11.xlsx-endothelial-gene
Genes (95): ABLIM1, ACE2, ADRA2C, ALDH3A2, ANKRD37, AP1M1, APOLD1, ARMCX4, BACE2, BCL2, BDH2, C12orf75, C1orf174, C3, CCDC3, CD14, CERS6, CHST7, COL6A3, COLEC11, COXFA4L3, CTHRC1, CTNNB1, CTNNBIP1, CYGB, CYTL1, DHRS4L2, DNAJA4, DNAJB1, DUSP23, EDN1, EFHD1, ELF3, EPCAM, ETV3, F3, FN1, FRMD4B, FXYD2, GBP4, GSTA1, HLA-DRB5, HSD17B11, HSPA1A, HSPA1B, HSPA2, HSPA6, IFIT1, IFIT2, IFNAR2, IL33R, KRT7, KRT8, LCN2, LIMK2, LPCAT2, MEDAG, METRNL, MGST1, MMP7, NAV1, NAV2, NELFB, NUDT22, OASL, OCIAD2, OLFM4, PAG1, PGF, PIK3R3, RAD9A, REG3A, RNASEH2B, RSAD2, S100A6, SAP30, SC5D, SERPINA1, SFXN3, SH3YL1, SLC7A11, SMAD1, SNAPIN, STMN1, TAF1B, TIMCC, TIPE1, TPRG1L, TRAK2, UBTD1, VASN, VEGFA, XPO6, YPEL3, ZC3HAV1

Column: NIHMS1772547-supplement-Table_S11.xlsx-hybrid-gene
Genes (49): AGT, ARIH1, ATXN2, BGN, CALY, CELA2A, CEP126, CETN2, CLDN5, COL6A2, COXFA4L2, DLK1, DYNLL2, GNA11, GNAS, HSPA1A, IER3, IGFBP4, IGFBP5, IGFBP7, ISOC1, LAPTM5, LCN2, LTBP3, MGP, MT-ATP8, MT-ND3, MTHFS, NBL1, PDCD7, PLPP3, PRUNE2, PYY, REG3A, REG3G, RIOK3, RND3, S100A10, SAYSD1, SETD2, SLC7A1, SPON2, SYNRG, TACC1, TBC1D15, TMEM14A, TMEM238, TMEM59L, TNFRSF21

Column: NIHMS1772547-supplement-Table_S11.xlsx-immune_stellates-gene
Genes (95): ACSL4, ADM, AKAP9, AMY2A, APPL1, ARHGAP29, AZI2, BGN, BST2, C1S, CALD1, CCND1, CD81, CDC42SE1, CDKN1C, CFAP97, COL18A1, COL1A1, COL1A2, COL3A1, COL4A2, COL6A1, COL6A2, COL6A3, COLEC11, COX7A2L, COXFA4L2, CYP1B1, DDX24, DMXL1, DNAJB1, DPT, EPHX1, FAT1, FBLN1, FCER1G, GATM, GNPAT, H4C3, HERPUD2, HLA-DRB1, HSPA1A, HSPA1B, IDH3B, JUND, KCNE4, LHFPL6, LILRB4, LUM, LUZP1, LYSET, MAT2A, MGP, MMP2, MPRIP, MT1G, MTRF1L, NBL1, NCOA7, NDUFA7, NKAP, NOTCH2, PCOLCE, PDXDC1, PLK2, PMAIP1, PNLIP, PRPF6, RAMP1, RB1, REXO2, RGS16, RNF130, RPL26L1, RSU1, S100A1, SFRP2, SFT2D1, SLC31A2, SLC7A11, SNX9, SPATS2L, SPG21, SPINT2, STMP1, STXBP2, TBX3, THBS2, TKT, TPM2, TPRKB, TREM2, TSC22D4, UBAP1, UQCC2

Column: NIHMS1772547-supplement-Table_S11.xlsx-pp-gene
Genes (84): ALAS1, AMY2A, ANTKMT, ANXA4, AQP3, ARID5B, BAX, C1QL1, CACNA2D1, CDKN1A, CDKN1C, CEL, CFAP20, COA8, COMMD8, CPA1, DMAC1, DNAJB1, DNAL1, DNTTIP2, ENPP4, ETNK1, FAM131C, FGB, GLUL, HADH, HEPACAM2, HSD17B11, HSPA1A, IFI6, IFT74, IGBP1, JAZF1, JUNB, KATNBL1, LAPTM4B, LCN2, LYSET, MAN1A1, MAST4, MEA1, MLF1, MPV17, MRPL27, MT-ATP8, MTCH2, MUC13, MXRA7, MYADM, NCAM1, NPY, NSF, P4HA2, PAPSS2, PARVB, PDCD7, PNLIP, PPP1R11, PPP1R15A, PTP4A3, RBP4, RFX2, RPP21, SERPINA1, SHISAL2B, SLC35B2, SMIM5, SMOC1, SOD2, SPTSSB, SYNJ2BP, TAF10, TM4SF1, TM4SF4, TMEM126B, TMEM14A, TMSB4X, TTC39A, TUBB4B, UBE2L6, UNC13A, UQCC2, ZFP36, ZSCAN18

Column: NIHMS1772547-supplement-Table_S11.xlsx-stellates-gene
Genes (49): ADAMTS5, ALDH1A1, ANGPT2, APOE, ARHGEF1, BAALC, CCL11, CCL3L1, CFD, CHST7, CLDN14, COL14A1, CPE, CRIP1, CXCL14, DCP2, ECRG4, EFEMP1, EFHD1, F10, F2RL2, FRZB, GAL, GCLM, GPR68, IFIT3, KALRN, LCN2, MMP7, MMP9, NCALD, NOA1, PCLAF, PCNA, PCSK1, PDGFD, PI15, PLCG2, REG3A, SFRP2, SLC7A11, TFDP1, TGM2, TIPARP, TMEM176B, TMEM91, TMOD1, TRAK1, VWA1

Column: NIHMS1772547-supplement-Table_S14.csv--Unnamed_0; NIHMS1772547-supplement-Table_S14.csv--rownames_new_pb_i
Caption: significant correlation with the GAD titer in AAb+ donors was Beta-1 cells (Fig. 3a, **Table S14**)  Table S14: 1,473 genes whose expression significantly correlates with the GAD titer in single AAb+ GAD+ donors. Column gene represents NCBI official gene symbol, logFC is log-fold-change, pval is abbreviated p-value (i.e., p-value uncorrected), and FDR is benjamini-hochberg false discovery rate (i.e., p-value corrected)
Genes (1367): AAAS, AACS, AAMDC, AARSD1, AASS, ABCA3, ABCB8, ABCB9, ABCC10, ABCC5, ABCC6, ABCD4, ABHD12, ABHD15, ABI2, ACAD10, ACBD6, ACD, ACOX1, ACP6, ADAM15, ADAMTS2, ADAP2, ADD1, ADD3, ADGRL1, ADIPOR2, ADISSP, AGBL5, AGO2, AGO4, AGTRAP, AHCY, AHNAK, AIFM2, AKT1S1, ALG9, ALMS1, ALPK3, AMER3, ANAPC2, ANAPC7, ANGEL1, ANKFY1, ANKH, ANKRD11, ANKRD13A, ANKRD13B, ANKRD29, ANKRD46, ANKS1A, ANKS3, ANKZF1, ANO10, ANP32A, AP1B1, AP1M1, AP1S1, AP2A1, AP2M1, AP2S1, AP3D1, AP3M2, AP5Z1, APOL2, ARF3, ARFGAP1, ARFGAP2, ARFIP2, ARHGAP1, ARHGAP27, ARHGAP35, ARHGDIA, ARHGEF26, ARHGEF28, ARHGEF37, ARHGEF9, ARID3B, ARL15, ARMCX4, ARMCX6, ARNT2, ARPC4, ASAP1, ASCC1, ASPSCR1, ATAD3A, ATE1, ATP13A1, ATP5MGL, ATP6AP1, ATP6V0A2, ATP6V0B, ATP8B2, ATP9B, ATXN2, AZIN2, B3GALT5, B3GALT6, B4GALT5, BABAM2, BACE1, BACH2, BAG6, BAHCC1, BAIAP2, BAK1, BAZ2B, BBLN, BBS1, BBS4, BCAP31, BCL2L15, BCL9, BHLHE41, BICDL1, BIN1, BIN3, BIVM, BLOC1S1, BLTP2, BLVRB, BMPR1A, BPNT1, BPTF, BRD3, BRI3BP, BSG, BSN, BTRC, C11orf65, C11orf68, C12orf43, C14orf132, C19orf25, C19orf47, C1orf216, C2CD2L, C2orf42, C2orf68, C2orf81, C3orf18, CACFD1, CACNA1A, CACNA1C, CACNB2, CALCOCO2, CALM3, CAMSAP2, CAMTA2, CAPN1, CAPN2, CAPNS1, CAPRIN2, CAPZB, CASK, CASKIN2, CASR, CBR4, CCDC124, CCDC134, CCDC137, CCDC144A, CCDC150, CCDC17, CCDC30, CCDC85B, CCDC92, CD2BP2, CD63, CD82, CDC16, CDC42EP3, CDC7, CDHR3, CDK5RAP3, CDK6, CDKL5, CELF3, CENPN, CEP104, CEP131, CEP164, CEP170B, CEP41, CEP57L1, CEP89, CERCAM, CERS4, CERS5, CES2, CHAF1B, CHCHD4, CHD3, CHD4, CHDH, CHMP1A, CHMP2A, CHPF, CHST10, CHST9, CHTOP, CIAO1, CIC, CITED2, CIZ1, CLASRP, CLCN4, CLIP2, CLIP3, CLMN, CLN3, CLN6, CLOCK, CLPTM1, CLSTN1, CLSTN3, CLUH, CMTR1, CNDP2, COG7, COMMD3, COPB2, COPG2, COQ5, COX18, CPAP, CPLX2, CPSF1, CPSF2, CPTP, CRACDL, CREBZF, CRK, CROCC, CRTAP, CRTC3, CRYZL1, CSAD, CSK, CSNK1E, CSNK1G1, CSNK2B, CSRNP3, CTBP2, CTDSP1, CTDSPL, CTNNBIP1, CTSA, CTSB, CTSD, CUL1, CUL4A, CUL9, CUTA, CUX1, CXCL16, CYB561, CYB5B, CYB5R5, CYBC1, CYP46A1, DACH2, DAGLB, DAP, DAPK2, DAPK3, DAZAP1, DBF4B, DCAF11, DCAF4, DCAF7, DCAF8, DCHS1, DCLK2, DCTN1, DCTN5, DCUN1D2, DDRGK1, DDX11, DDX17, DDX19B, DDX31, DDX39B, DDX49, DDX5, DDX56, DEAF1, DECR2, DEF8, DENND1A, DENND4B, DEPDC4, DEPDC5, DFFA, DGCR2, DGCR6, DGCR6L, DGKD, DGKQ, DGKZ, DHDDS, DHRS11, DHRS13, DHRS7B, DHX16, DIAPH1, DIP2A, DIP2C, DIRAS1, DIS3L, DISP2, DIXDC1, DKC1, DLG2, DLG3, DLGAP3, DLGAP4, DMAC2L, DMAP1, DMPK, DNAJB12, DNAJC11, DNAJC5, DNHD1, DOCK10, DOCK6, DOT1L, DPM2, DPP3, DPYSL2, DRC3, DROSHA, DTYMK, DUSP18, DVL1, DYNC1LI2, DYNLT4, DZANK1, E2F3, E4F1, EBLN2, EBP, ECE1, ECSIT, EDARADD, EDEM3, EEF2, EGR1, EGR3, EHD4, EHHADH, EI24, EIF2B2, EIF2B4, EIF3B, EIF4E1B, ELAC2, ELAVL3, ELOVL1, ELP6, EMC10, EMP3, ENAH, ENDOV, ENGASE, ENOSF1, ENSA, ENTPD6, ENTREP2, ENTREP3, EOLA2, EPAS1, EPB41L1, EPB41L3, EPN1, EPS15L1, EPS8L2, ERGIC3, ERI3, ERMARD, ESYT1, ETFDH, EVA1B, EXOC3, EXOC7, EXOSC1, EXOSC10, EXOSC2, FAAP100, FAAP20, FADS3, FAM120AOS, FAM120B, FAM135A, FAM13C, FAM177B, FAM219B, FAM229A, FAM3A, FAM50A, FARSB, FASTKD4, FBXL8, FBXO41, FBXO48, FBXW2, FBXW4, FBXW5, FCSK, FGF12, FGF17, FGF9, FGFBP3, FGFR1, FHIP2B, FKBP15, FKBP1A, FLCN, FLII, FLNB, FLOT2, FLYWCH1, FN3K, FOXK2, FOXP1, FOXP2, FOXP4, FPGT, FRY, FSTL4, FTO, FUT8, FYCO1, FZR1, GABBR1, GAK, GAL3ST1, GALNS, GAN, GART, GATAD1, GATAD2B, GATC, GATD1, GBA2, GBE1, GCHFR, GCN1, GEMIN5, GEN1, GFER, GGT7, GIPR, GIT1, GK, GK5, GLB1, GLE1, GLMP, GLOD4, GNA12, GNAQ, GNAZ, GNG2, GOLGA2, GOLGA3, GOLGA6L4, GORASP1, GOT2, GPANK1, GPM6B, GPR107, GPR137, GPRIN1, GPS1, GRAMD1A, GRB10, GREM1, GRIK5, GRINA, GRIPAP1, GRK3, GRK6, GSS, GSTM4, GTF2H2, GTF2IRD1, GTF3C1, GTF3C2, GTPBP3, GUCY1A1, GUF1, GYG2, H2AJ, HACL2, HADHA, HARBI1, HARS1, HDAC10, HDAC11, HDAC4, HDAC7, HDDC3, HDGF, HDLBP, HEATR3, HECTD2, HES6, HIGD1A, HINFP, HIP1R, HIRIP3, HMBOX1, HMBS, HMGCL, HMGCLL1, HNRNPUL2, HOMER2, HOOK2, HPS1, HSF4, HYKK, ICE2, IDE, IDH2, IDH3B, IDH3G, IFNAR1, IFT81, IGF1R, IGSF10, IL17RE, IL18BP, IL5RA, IMMT, IMPDH1, INAFM1, INF2, INO80E, INPP4A, INPP5A, INPP5B, INPP5K, INTS1, IPO13, IRF3, ISL1, ITGA3, ITGB1BP1, ITPKC, JDP2, JPH1, JPT2, JRK, JUP, KATNAL1, KCNC1, KCNJ14, KCNMA1, KCNRG, KCTD11, KDM6B, KIAA0319L, KIAA0408, KIAA1328, KIAA1614, KIAA1958, KIF1A, KIF3C, KLC2, KLC4, KLF16, KLHDC8B, KLHL12, KLHL22, KMT2D, KNOP1, KPNA1, KPNB1, KPTN, KRABD2, KRABD3, KRI1, KRIT1, KRT8, KXD1, LAMC1, LAS1L, LDLRAP1, LEMD2, LENG8, LENG9, LETM1, LIG3, LIMCH1, LIMD2, LIMS1, LLGL2, LMO4, LMO7, LMTK1, LONP1, LONP2, LONRF2, LPIN2, LRCH3, LRFN2, LRFN3, LRP10, LRP3, LRP8, LRRC14, LRRC47, LTB4R, LTBP3, LTBR, LYRM7, LYSMD4, LZTS2, MACC1, MACO1, MACROH2A1, MAD2L2, MADD, MAFB, MAGED1, MAGI1, MAN1B1, MAN2C1, MANBAL, MAP1A, MAP2K4, MAP2K7, MAP3K11, MAP3K14, MAP4, MAP4K4, MAP6, MAPK10, MAPK8IP2, MAPKAPK3, MARCHF4, MARK2, MARK4, MARVELD2, MAST2, MAST4, MAT2A, MAVS, MBD3, MBOAT4, MBP, MCAT, MCF2L, MCRIP1, MCRIP2, MEA1, MED12L, MED16, MED17, MED24, MEGF8, MEIOC, MEIS2, MEN1, MEPCE, METTL2B, METTL3, METTL8, MICAL3, MICALL1, MICU1, MIEN1, MLF2, MLH3, MLLT1, MLXIP, MLXIPL, MOB2, MOB3A, MON1B, MPDU1, MPP2, MPPED2, MPST, MPV17L, MRPL30, MRPL37, MRPS11, MRPS18A, MRRF, MSH2, MSI1, MTA3, MTARC1, MTCL1, MTCL2, MTERF2, MTFR1L, MTG1, MTHFD1, MYBBP1A, MYH14, MYO18A, MYO19, MYO1C, MYO6, NAA35, NAALADL1, NACC2, NADSYN1, NAGA, NALF1, NAPEPLD, NARF, NAT9, NBEAL1, NBPF15, NCALD, NCBP1, NCLN, NCOR2, NDRG3, NDUFS8, NECTIN1, NELFCD, NELFE, NEURL1, NEURL4, NEXMIF, NF2, NFIC, NHERF1, NHLRC3, NIPAL3, NIPSNAP1, NKIRAS2, NLGN2, NMB, NME6, NOC2L, NOL6, NOL9, NPLOC4, NPRL2, NR2C2, NREP, NRG4, NSD2, NSMCE2, NSMCE4A, NT5C, NT5C3B, NUBP2, NUBPL, NUCB1, NUDT16L1, NUDT3, NUMA1, NUMBL, NUP62, NUP88, NYAP2, OAZ2, OAZ3, ODF2, OLA1, OLIG1, OPLAH, ORAI1, ORAI2, OS9, OSGEP, OTUB1, OTUD7B, OXLD1, P2RX4, P2RY1, P2RY11, P3H1, P4HB, PABPN1, PACRGL, PACS1, PACSIN2, PAK4, PAQR6, PARD3B, PARP1, PARP4, PARP6, PAX6, PBLD, PBX1, PCBP4, PCCB, PCNX2, PCSK1, PCSK7, PDCD6, PDE5A, PDGFA, PDK2, PDX1, PDXDC1, PDXK, PDZD4, PER1, PES1, PEX11B, PEX16, PFDN6, PFKFB3, PGPEP1, PHETA1, PHF23, PICK1, PIGM, PIGS, PIGT, PIK3R2, PIN1, PIP4K2B, PIP5K1C, PLA2G12A, PLA2G4C, PLAGL2, PLCL2, PLCXD2, PLCXD3, PLEKHA2, PLEKHA6, PLEKHA8, PLEKHG3, PLEKHJ1, PLOD3, PLPPR2, PLXNB1, PML, PMM1, PODXL2, POLDIP2, POLL, POLR2G, POLR3A, POLR3C, POLR3E, POMT1, POMT2, POR, PPFIA1, PPP1R10, PPP1R12B, PPP1R26, PPP1R3E, PPP1R9A, PPP6R1, PRAF2, PRDM11, PRKRIP1, PROSER3, PRPF31, PRPF40B, PRRT3, PRSS27, PSEN1, PSMB7, PSMD14, PSMD2, PSME3, PSME3IP1, PTCD3, PTDSS1, PTK7, PTPA, PTPN6, PTPN9, PTPRJ, PTPRN, PUS1, PUSL1, PVR, PXK, PXN, PYGO2, RAB11B, RAB11FIP4, RAB17, RAB1B, RAB3IP, RAB40C, RAB5B, RABEP2, RABL6, RAD51C, RAD51D, RAD54L2, RAD9A, RADX, RALGPS1, RANBP3, RANGAP1, RAP1B, RARS1, RASA1, RASGEF1B, RBBP4, RBFOX2, RBM19, RBM25, RBM28, RBM38, RBM4, RBM5, RBPJ, RCAN1, RCAN3, RECQL5, REEP3, REEP4, RERE, RETREG2, RETREG3, REV3L, RFC2, RFXANK, RGS11, RGS7, RHBDD3, RHOBTB1, RHOT2, RIMKLB, RING1, RIPOR1, RMDN1, RNASEH1, RNF121, RNF167, RNF170, RNF20, RNF213, RNF214, RNF215, RNF25, RNF40, RNF5, RNFT2, ROCK2, ROR1, RPLP0, RPS6KA3, RPS6KB2, RPS6KC1, RPS6KL1, RRP7A, RSBN1L, RSPH3, RSRC1, RTKN, RTL10, RTL6, RUNDC1, RUNDC3A, S100Z, SAE1, SARM1, SBF2, SCAMP5, SCAND3, SCAPER, SCGN, SCLY, SCMH1, SCN3B, SDR39U1, SEL1L3, SELENOH, SELENON, SESN3, SETD4, SEZ6L2, SF3B3, SFI1, SFMBT1, SGMS1, SGPP2, SGSM2, SGTA, SH2B1, SH3BP2, SH3D19, SHARPIN, SHISA5, SHLD2, SHROOM1, SHROOM2, SIDT2, SIGMAR1, SIK2, SIL1, SIN3B, SIPA1L2, SIRT3, SKIDA1, SLC11A1, SLC11A2, SLC16A10, SLC20A2, SLC22A23, SLC25A16, SLC25A17, SLC25A29, SLC25A39, SLC25A42, SLC26A6, SLC29A4, SLC35F3, SLC35F6, SLC39A13, SLC39A7, SLC45A1, SLC48A1, SLC50A1, SLC5A3, SLC60A2, SLC66A1, SLC66A2, SLC6A8, SLC7A1, SLC7A6OS, SLIT1, SLX4IP, SMAD9, SMARCA2, SMARCC2, SMG9, SMPD1, SMURF1, SNPH, SNRNP200, SNRPA, SNX19, SNX25, SNX27, SOBP, SORBS2, SORBS3, SOS1, SOX5, SPATA2L, SPG7, SPNS1, SPPL2B, SPRYD3, SPTAN1, SPTBN4, SQLE, SQOR, SRA1, SRCIN1, SRPK2, SRR, SS18L1, ST3GAL2, ST6GALNAC5, ST8SIA3, STAT6, STIM1, STK10, STK24, STK40, STMN1, STOML1, STX17, STX5, STXBP1, STXBP5L, SUGP2, SUMF2, SUN2, SUOX, SUPT20H, SUPT6H, SURF4, SURF6, SUV39H1, SV2A, SVOP, SWSAP1, SYMPK, SYNE4, SYNGAP1, SYNGR2, SYNRG, SZT2, TADA2A, TAF1B, TAF9B, TAGLN, TAMALIN, TANGO2, TANGO6, TAOK1, TAOK2, TAOK3, TAP1, TAPBP, TARDBP, TARS2, TATDN2, TBC1D1, TBC1D10B, TBC1D13, TBC1D16, TBC1D24, TBC1D4, TBC1D8, TBC1D9B, TBCEL, TBL1X, TBL1XR1, TCERG1L, TCHH, TCHP, TDRKH, TECPR1, TECR, TEDC1, TEF, TEKT2, TELO2, TEX10, TEX261, TEX264, TFCP2, TFCP2L1, TFDP2, TFPT, THAP8, THOC2, THOC5, THOP1, TIGD4, TIMM17B, TIMM22, TIMP1, TIMP4, TJAP1, TLCD1, TLCD5, TM9SF4, TMCC3, TMED8, TMEM131L, TMEM134, TMEM140, TMEM143, TMEM160, TMEM161A, TMEM168, TMEM186, TMEM196, TMEM201, TMEM229B, TMEM234, TMEM254, TMEM259, TMEM51, TMEM62, TMEM63B, TMEM63C, TMEM74B, TMEM86A, TMEM8B, TMEM94, TMEM97, TMOD1, TMSB15B, TMUB2, TNFRSF14, TNIK, TNIP1, TNPO2, TNRC6B, TNS3, TOLLIP, TOMM40, TOMM40L, TOP2B, TOPBP1, TOR1B, TOX4, TPCN1, TPGS2, TPK1, TPP1, TRABD, TRAK1, TRAPPC1, TRIB1, TRIM27, TRIM39, TRIM41, TRIM44, TRIM8, TRIOBP, TRIP11, TRIP12, TRMT10B, TRMU, TRNT1, TRPC4AP, TSC22D3, TSEN2, TSLIG3C, TSR1, TTC19, TTC21A, TTC3, TTC4, TTLL3, TTLL5, TTYH3, TUBB2A, TUBB2B, TUBG2, TUBGCP3, TUFM, TXN2, TXNL4B, TXNRD3, UBA6, UBAP2L, UBE2O, UBE2V2, UBE2Z, UBE3B, UBE3C, UBL4A, UBL7, UBR3, UBR4, UBXN6, UCK1, UNC45A, UNC5D, URM1, UROD, UROS, USP11, USP13, USP21, USP4, USP40, USP49, UTP20, VAMP2, VAMP8, VAPB, VARS2, VCP, VDAC3, VIPAS39, VMO1, VPS18, VPS26B, VPS37C, VPS37D, VPS4A, VPS51, VRK3, VSIG10, VTN, VWA5B2, WASF3, WASHC1, WDFY2, WDFY3, WDR31, WDR59, WDR74, WDR83, WEE1, WIPF1, WIZ, WNT2B, WWC1, WWC3, XPO5, XPO7, XRCC5, XRCC6, XYLB, YDJC, YJU2B, YTHDC1, YWHAG, YY2, ZBTB17, ZBTB22, ZBTB25, ZBTB4, ZBTB40, ZC2HC1C, ZC3H10, ZC3H4, ZC4H2, ZCCHC14, ZDBF2, ZDHHC12, ZDHHC4, ZFAND2B, ZFP28, ZFP69B, ZFP90, ZFYVE16, ZFYVE9, ZGRF1, ZKSCAN5, ZMIZ2, ZMYM4, ZNF135, ZNF138, ZNF148, ZNF212, ZNF275, ZNF276, ZNF282, ZNF324, ZNF331, ZNF334, ZNF33A, ZNF347, ZNF358, ZNF37A, ZNF408, ZNF428, ZNF467, ZNF483, ZNF496, ZNF512, ZNF519, ZNF526, ZNF552, ZNF562, ZNF576, ZNF618, ZNF621, ZNF646, ZNF653, ZNF655, ZNF672, ZNF718, ZNF747, ZNF75A, ZNF764, ZNF789, ZNF79, ZNF793, ZNF814, ZNF839, ZNF862, ZNF875, ZSWIM5, ZWILCH, ZWINT
